Paper: PMC12589413 (part 2 of 3)
Gene lists read by software from the paper's tables and supplementary files (Rummagene). Names were converted to human gene symbols, whatever the organism studied; row order is not kept.

Column: 41598_2025_22584_MOESM2_ESM.xlsx-Supplementary_Table_S4-Unnamed_20
Genes (1837): AAAS, AAK1, ABCA13, ABCA7, ABHD2, ABL1, ABL2, ABLIM1, ABLIM3, ACAP2, ACIN1, ACLY, ACSL6, ACSS2, ACTB, ACTL6A, ACTN1, ACVR2B, ADAM17, ADAR, ADCY6, ADCY9, ADD1, ADD3, ADGRA2, ADGRE5, ADGRL2, ADNP, AEBP2, AFAP1, AFDN, AFF4, AFG1L, AFTPH, AGAP6, AGFG1, AHCTF1, AHDC1, AHNAK, AHNAK2, AIFM1, AJUBA, AKAP1, AKAP11, AKAP12, AKAP13, AKAP17A, AKAP6, AKAP8, AKAP8L, AKR1B1, AKT1, ALB, ALDOA, ALG3, ALKBH5, AMFR, AMOTL1, AMPD2, ANAPC2, ANK1, ANK2, ANKRD17, ANKS1A, ANKZF1, ANP32B, ANPEP, ANTXR1, ANXA1, ANXA11, ANXA2, ANXA5, ANXA6, AP3B1, AP3D1, APBA1, APBB1IP, APC, APLP2, ARAP3, ARFGAP1, ARFGEF2, ARFIP1, ARHGAP1, ARHGAP12, ARHGAP21, ARHGAP24, ARHGAP29, ARHGAP32, ARHGAP35, ARHGAP39, ARHGAP5, ARHGDIA, ARHGEF11, ARHGEF12, ARHGEF17, ARHGEF18, ARHGEF2, ARHGEF28, ARHGEF6, ARID1A, ARID4B, ARK2N, ARMCX3, ARPC1B, ARRB1, ARVCF, ASAP1, ASAP2, ASMTL, ATF7IP, ATG2B, ATG9A, ATL1, ATN1, ATP11C, ATP13A1, ATP13A3, ATP2A2, ATP2B1, ATP2B4, ATP5PO, ATP6V0A2, ATP6V1C2, ATP7A, ATP8A2, ATP8B1, ATXN2, ATXN2L, ATXN3, ATXN7L3, AVEN, BABAM1, BACC1, BAD, BAG2, BAG3, BAP1, BAZ1B, BAZ2A, BBLN, BBX, BCKDHA, BCKDK, BCL10, BCL2L13, BCL9L, BCLAF1, BCLAF3, BDKRB2, BECN1, BET1, BET1L, BICC1, BICD2, BIN1, BLTP1, BMP2K, BMS1, BNIP2, BNIP3L, BOD1L1, BOLA1, BORCS6, BPTF, BRAF, BRD3, BRD4, BRD7, BRD8, BRD9, BRPF1, BSG, BUD13, BYSL, C11orf58, C11orf96, C1QBP, C1orf198, C1orf21, C2CD5, C5orf63, CAAP1, CACNG2, CAD, CADPS, CALD1, CALR, CALU, CAMK2D, CAMKK1, CAMKK2, CAMSAP2, CAP1, CARHSP1, CARMIL1, CASC3, CAV1, CAV2, CAVIN1, CAVIN3, CBLB, CBR3, CBX3, CBX4, CBX8, CCAR2, CCDC196, CCDC25, CCDC54, CCDC6, CCDC60, CCDC71, CCDC82, CCDC86, CCDC87, CCDC88A, CCDC9, CCDC9B, CCM2, CCNH, CCNK, CCNL2, CCNY, CCT8, CCZ1, CD151, CD248, CD2AP, CD2BP2, CD44, CD59, CD81, CDC23, CDC26, CDC42BPA, CDC42EP1, CDC42EP3, CDC42EP4, CDH11, CDK11B, CDK12, CDK13, CDK14, CDK16, CDK17, CDK2, CDR2L, CDS2, CDV3, CEBPZ, CEMIP2, CENPE, CEP152, CEP170B, CEP250, CEP43, CEP68, CERT1, CETN2, CFAP298, CFL1, CFL2, CHAF1A, CHAMP1, CHCHD3, CHD1, CHD2, CHD3, CHD4, CHLSN, CHMP2B, CHMP3, CHMP7, CHN2, CHPF2, CHTOP, CIB3, CIC, CIMAP1A, CIT, CKAP4, CKAP5, CLASP1, CLASP2, CLASRP, CLCC1, CLEC16A, CLIC4, CLINT1, CLIP1, CLIP4, CLK1, CLK3, CLK4, CLMN, CLMP, CLN3, CLNS1A, CLTC, CMPK1, CNN3, CNOT12, CNOT2, CNP, CNST, COBLL1, COG5, COIL, COL16A1, COL22A1, COPA, COPB1, COPB2, COPE, COXFA4, CPD, CPEB4, CPNE3, CPSF7, CRK, CRKL, CRTC3, CRYBG3, CSNK1E, CSRP1, CSTF2T, CSTF3, CTNNA1, CTNNB1, CTNND1, CTPS1, CTPS2, CTR9, CTSB, CTSK, CTTNBP2NL, CUL2, CUL4B, CUX1, CWF19L2, CYB5B, CYBRD1, CYP11B1, DAAM2, DAB2, DAB2IP, DACT1, DACT3, DBN1, DBNL, DCAF1, DCAF5, DCAF6, DCBLD1, DCK, DCLK1, DCP1A, DDB2, DDX1, DDX10, DDX17, DDX21, DDX3X, DDX41, DDX42, DDX54, DECR1, DEK, DENND1A, DENND2A, DENND2B, DENND2C, DENND4A, DENND4C, DENND5A, DENND5B, DENR, DGCR8, DGKQ, DHCR7, DHX9, DIAPH1, DICER1, DIS3L2, DISP1, DKC1, DLC1, DLGAP4, DMWD, DMXL1, DMXL2, DNAJB6, DNAJC1, DNAJC2, DNAJC5, DNMT1, DNPEP, DNTTIP2, DOCK10, DOCK5, DOCK7, DOP1B, DPM1, DPPA4, DPYSL2, DPYSL3, DRC5, DSN1, DSP, DST, DSTN, DTD1, DTNBP1, DVL1, DYNC1H1, DYNC1I2, DYNC1LI1, DYNC1LI2, EAF1, ECT2, EDC3, EDC4, EEA1, EEF1A1, EEF2K, EEPD1, EFCAB14, EFS, EGFR, EHBP1, EHBP1L1, EHD2, EI24, EIF2A, EIF2B2, EIF2B5, EIF2S2, EIF3B, EIF3CL, EIF3J, EIF4B, EIF4E2, EIF4ENIF1, EIF4G1, EIF4G2, EIF4G3, EIF4H, EIF5, EIF5B, ELAC2, ELF4, ELK4, ELMO2, EMC4, EMD, EML3, EMSY, ENO1, ENOX2, ENSA, ENTR1, EOMES, EP300, EPB41L1, EPB41L2, EPHA2, EPN1, EPN2, EPRS1, EPS15, EPS15L1, EPS8, EPS8L2, ERBB2, ERBIN, ERCC5, ERCC6, ERCC6L2, ERGIC3, ESCO2, ESYT1, ESYT2, ETS1, EVA1A, EVA1B, EWSR1, EXOC1, F2R, FAF1, FAM117B, FAM120A, FAM169A, FAM171A1, FAM177A1, FAM234A, FAM90A9, FARP1, FARSA, FASN, FAT1, FBLN1, FBN1, FBXO4, FCHO2, FGD1, FHOD1, FILIP1L, FIP1L1, FKBP15, FLNA, FLNB, FLNC, FMN2, FMNL2, FMR1, FN1, FNBP1, FNBP1L, FNDC3B, FOSL2, FOXC2, FOXJ3, FOXK1, FRA10AC1, FRMD4A, FRMD6, FRMD8, FRS2, FRY, FRYL, FSIP2, FSTL1, FSTL5, FTH1, FTO, FTSJ3, FUBP1, FUCA2, FUNDC1, FUNDC2, FUT8, FXR1, FYCO1, FYN, FYTTD1, G3BP1, G3BP2, G6PD, GAK, GALNT6, GAN, GANAB, GAPDH, GAPVD1, GAS2L1, GATAD2A, GBF1, GDI1, GEM, GFPT1, GGT7, GIGYF1, GIGYF2, GIT1, GIT2, GJA1, GLCCI1, GLI2, GLI3, GLMN, GLT6D1, GLYR1, GNG12, GOLGA1, GOLGA3, GOLGA4, GOLGA5, GOLGB1, GOLIM4, GOLM1, GOLM2, GORASP2, GPAT3, GPATCH1, GPATCH2L, GPATCH8, GPN1, GRAMD1C, GRAMD2B, GRK2, GRK5, GRM2, GRWD1, GSK3A, GSK3B, GSTP1, GTF2F1, GTF2I, GTF3C1, GTF3C3, GTF3C4, GTSE1, H1-10, H1-2, H1-3, H1-5, H2AC20, H2BC18, H2BC21, HACD3, HARS2, HAUS6, HDAC1, HDAC2, HDAC3, HDAC5, HDAC7, HDGF, HDGFL3, HDLBP, HEATR6, HECW2, HELZ2, HERC2, HGSNAT, HIC1, HIPK2, HIRIP3, HIVEP2, HLA-A, HLA-B, HLA-C, HMG20A, HMGA1, HMGA2, HMGXB4, HNRNPA1, HNRNPA2B1, HNRNPA3, HNRNPC, HNRNPDL, HNRNPF, HNRNPK, HNRNPLL, HNRNPM, HNRNPU, HNRNPUL1, HNRNPUL2, HOXA11, HPGD, HR, HRH1, HRNR, HS1BP3, HSP90AA1, HSP90AB1, HSP90B1, HSPA4, HSPA5, HSPA6, HSPA8, HSPB1, HSPBP1, HSPD1, HSPH1, HTATSF1, HTT, HUWE1, HYCC1, IAH1, IFI16, IFIT3, IFITM2, IFT54, IGF1R, IGF2BP2, IGF2R, IGFBP5, IKBKG, IL13, IL1RAP, IL6, IL6ST, ILF3, INO80B, INPP4B, INTS10, INTS11, INTS12, IQGAP1, IQSEC1, IQSEC2, IRAG1, IRF2BP2, IRF2BPL, IRS1, IRS2, ITCH, ITGA4, ITGA5, ITGB1, ITPKB, ITPR3, ITPRID2, ITSN1, IWS1, JPT1, JUN, JUND, KANK1, KANK2, KANSL1, KAT6A, KCNAB2, KCNJ8, KCNMA1, KDM1A, KDM2B, KERA, KHDRBS1, KHNYN, KHSRP, KIAA0513, KIAA1217, KIDINS220, KIF13A, KIF13B, KIF14, KIF1B, KIF21A, KIF23, KIF24, KIRREL1, KIZ, KLC1, KLC2, KLC4, KLF15, KLHL22, KLHL41, KLHL9, KMT2A, KMT2C, KPNA2, KPNA3, KPNA4, KRI1, KRT1, KRT9, KTN1, LARP1, LARP4B, LARP6, LARP7, LARS2, LAS1L, LASP1, LATS1, LAYN, LCP1, LDB1, LEMD2, LEMD3, LEO1, LGALS1, LIG1, LIG3, LIMA1, LIMCH1, LIN54, LIN9, LMAN1, LMF2, LMNA, LMNB1, LMNB2, LMO7, LMOD1, LPIN1, LPXN, LRCH2, LRCH3, LRPAP1, LRRC10B, LRRC39, LRRC41, LRRC47, LRRC8A, LRRFIP1, LRRFIP2, LRWD1, LSM12, LUC7L2, LUZP1, LYN, LYSMD1, LYST, LZTS2, MACF1, MACROH2A1, MADD, MAGED2, MAML2, MAN2A1, MAP1A, MAP1B, MAP1S, MAP2, MAP2K2, MAP2K4, MAP3K15, MAP3K2, MAP3K20, MAP3K5, MAP3K7, MAP3K8, MAP4, MAP4K2, MAP4K5, MAP7D1, MAPK1, MAPK14, MAPK1IP1L, MAPKAP1, MARCKS, MARCKSL1, MARK2, MAST2, MATR3, MBD2, MCC, MCFD2, MCM2, MCM3, MCMBP, MDFIC, MEAK7, MECP2, MED1, MED12L, MED13, MED14, MED24, MEF2A, MEF2D, MEPCE, METTL22, MFAP1, MFF, MFRP, MIA2, MIA3, MICAL3, MIEF1, MINDY1, MINDY4, MKI67, MLLT10, MME, MOCS3, MON1A, MON1B, MORC2, MOV10, MPHOSPH10, MPHOSPH8, MPRIP, MPZL1, MRE11, MRGPRF, MROH2A, MRPS17, MRPS27, MRTFA, MRTO4, MSH6, MSN, MT2A, MTA1, MTCL1, MTDH, MTFR1L, MTMR3, MTOR, MTRES1, MTSS2, MUC16, MVB12A, MVD, MVP, MXRA7, MXRA8, MYBBP1A, MYCBP2, MYH10, MYH7B, MYH9, MYL12B, MYLK, MYO18A, MYO1C, MYO1D, MYO1E, MYO5A, MYO6, MYO9A, MYO9B, MYOF, MYPN, NAA15, NAA30, NACA, NAF1, NAGK, NAV1, NAV2, NAV3, NBAS, NBR1, NCAPD2, NCAPG, NCBP1, NCBP2, NCBP3, NCK1, NCOA1, NCOA3, NCOA7, NCOR1, NCOR2, NDC1, NDRG1, NDRG3, NECTIN3, NEDD4, NEK1, NEK9, NEMF, NEMP2, NES, NEXN, NF1, NFAT5, NFIA, NFIC, NFIL3, NFIX, NFKB1, NFKBIE, NHERF1, NHSL3, NIBAN2, NIFK, NIPBL, NISCH, NKTR, NME1, NMNAT1, NMT1, NMT2, NOB1, NOC2L, NOCT, NOL3, NOL4L, NOL8, NOP2, NOP56, NOP58, NOSTRIN, NOTCH2, NPLOC4, NPM1, NPR2, NR1I3, NR2C2, NR4A3, NRBP2, NRDC, NRP1, NSD3, NSFL1C, NSUN2, NUCB1, NUCKS1, NUCLEOLIN, NUFIP2, NUMA1, NUMB, NUP107, NUP153, NUP155, NUP214, NUP85, NUP98, OCIAD1, OGA, OGFR, OPTN, OR14K1, OR5B21, OR8D4, OSBP, OSBPL1A, OSBPL3, OSBPL8, OSTF1, OSTM1, OTUB1, OTUD4, OTUD5, OTUD7B, OXR1, OXSR1, OXTR, P4HB, PA2G4, PABIR1, PABIR2, PACSIN3, PAFAH1B2, PAG1, PAICS, PAK2, PALLD, PALS1, PANK2, PARD3, PARD3B, PARG, PARP4, PARVA, PATJ, PATL1, PBDC1, PBRM1, PBXIP1, PCDH18, PCDHAC1, PCF11, PCIF1, PCM1, PCNP, PCYT1A, PDAP1, PDCD4, PDCD5, PDE1C, PDE4D, PDE7B, PDE8A, PDGFRA, PDHA1, PDIA3, PDIA4, PDLIM7, PDS5A, PDS5B, PEA15, PEAK1, PEBP1, PELP1, PEX14, PEX19, PFDN4, PFKL, PFKP, PGAM1, PGK1, PGM1, PGM2L1, PGM3, PGRMC1, PGRMC2, PHACTR2, PHAX, PHF2, PHF3, PHF8, PHIP, PHLDB1, PHLDB2, PI4K2A, PI4KA, PI4KB, PIEZO1, PIGB, PIH1D2, PIK3C2A, PIKFYVE, PJA2, PKD2, PKM, PKN1, PKN2, PKP4, PLA2G4A, PLB1, PLCB3, PLCD3, PLEC, PLEKHA6, PLEKHM2, PLEKHO2, PLIN3, PLOD2, PLXNC1, PML, PNISR, PNKP, PNN, PNPLA2, PNPLA6, POGZ, POLE2, POLR1F, POLR2M, POMGNT1, PPAN, PPFIA1, PPFIBP1, PPFIBP2, PPHLN1, PPIA, PPIB, PPID, PPIG, PPIP5K2, PPME1, PPP1R12A, PPP1R12C, PPP1R2, PPP1R9B, PPP2R3A, PPP2R5D, PPP4R2, PPP6R1, PPP6R3, PRAG1, PRCC, PRDX1, PRDX6, PRKAA1, PRKAB1, PRKAB2, PRKAR1A, PRKAR1B, PRKAR2A, PRKCB, PRKCD, PRKCSH, PRKD1, PRKD2, PRKRA, PRMT6, PROB1, PRP4K, PRPF3, PRPF38A, PRPF40A, PRPF40B, PRRC2B, PRRC2C, PRRX1, PSEN1, PSEN2, PSIP1, PSMA3, PSMA5, PSMD1, PSMD11, PSMD2, PSMD4, PTBP3, PTDSS1, PTGES3, PTK7, PTMA, PTMS, PTOV1, PTPN1, PTPN12, PTPN13, PTPN14, PTPRN, PUM1, PUM2, PUS1, PWP1, PXN, PYGB, QSER1, QSOX2, R3HDM1, R3HDM2, RAB11A, RAB11FIP2, RAB11FIP5, RAB1A, RAB23, RAB32, RAB34, RAB3B, RAB3GAP1, RAB3GAP2, RAB5B, RAB8A, RABEP1, RABGAP1, RABL6, RACGAP1, RAD23A, RAD23B, RAF1, RAI1, RAI14, RALB, RALBP1, RALGAPA1, RALGAPA2, RALGPS2, RALY, RALYL, RAMAC, RANBP2, RANBP3, RANGAP1, RAPGEF1, RAPGEF3, RAPGEF6, RAPH1, RASAL3, RASSF1, RASSF8, RB1CC1, RBBP6, RBIS, RBM10, RBM12, RBM12B, RBM14, RBM15, RBM15B, RBM17, RBM23, RBM25, RBM27, RBM33, RBM39, RBM5, RBM7, RBM8A, RBMX, RBMX2, RCC1, RCN1, RCOR1, RCOR3, RECK, RECQL5, REEP3, REEP4, RELCH, REPS1, RER1, RERE, RETREG2, RETREG3, RFC1, RFFL, RFTN1, RGCC, RGS12, RGS19, RGSL1, RHBDF1, RHBDF2, RIC1, RIC8A, RIC8B, RICTOR, RIF1, RILPL2, RIMKLA, RIN1, RIN2, RIOK1, RIOK2, RIPK2, RIPOR2, RLF, RMDN3, RNF113A, RNF20, ROCK2, RPAP1, RPL12, RPL13, RPL19, RPL21, RPL22, RPL23, RPL24, RPL27A, RPL28, RPL3, RPL31, RPL34, RPL37, RPL4, RPL7, RPLP0, RPLP2, RPP30, RPRD1A, RPRD1B, RPRD2, RPS10, RPS14, RPS16, RPS21, RPS3A, RPS6, RPS6KA3, RPS6KA4, RPS6KC1, RPTOR, RRAGC, RRAS2, RRBP1, RRP1, RRP12, RRP1B, RRP8, RSF1, RSL1D1, RTKN, RTN4, RUBCN, RUNX1, RUNX3, RXYLT1, RYBP, S100A4, S100A6, S1PR3, SAFB, SAFB2, SAMHD1, SART1, SASH1, SCAF1, SCAF11, SCAF8, SCAMP2, SCAP, SCARF2, SCFD1, SCRN2, SCYL2, SDAD1, SDC3, SDCBP, SEC13, SEC16A, SEC23IP, SEC31A, SEC61A1, SEC61B, SEC62, SECISBP2L, SEMA6D, SENP7, SEPTIN2, SEPTIN7, SEPTIN9, SERBP1, SERINC1, SERINC3, SERPINB2, SERPINH1, SET, SETD2, SETX, SF1, SF3A1, SF3B1, SF3B2, SFMBT1, SFPQ, SFSWAP, SGIP1, SGTA, SH2D4A, SH3BP5L, SH3GL1, SH3KBP1, SH3PXD2A, SH3RF1, SHANK1, SHC1, SHROOM1, SHROOM3, SIK3, SIN3A, SIPA1, SIPA1L1, SIPA1L3, SIRT1, SKA3, SLAIN2, SLC12A4, SLC12A6, SLC12A9, SLC16A2, SLC16A3, SLC17A5, SLC19A1, SLC1A5, SLC20A1, SLC20A2, SLC23A2, SLC25A1, SLC25A3, SLC25A30, SLC26A2, SLC26A3, SLC2A10, SLC2A13, SLC35G2, SLC38A1, SLC38A10, SLC38A2, SLC39A12, SLC39A6, SLC4A1AP, SLC4A2, SLC4A4, SLC4A7, SLC66A2, SLC6A15, SLC7A11, SLC7A6OS, SLC9A1, SLK, SLTM, SLU7, SMARCA2, SMARCA4, SMARCAD1, SMARCC2, SMC1A, SMC3, SMC4, SMG9, SMIM13, SMIM29, SMTN, SNAP23, SNAPIN, SNIP1, SNRNP27, SNRNP70, SNTB1, SNTB2, SNW1, SNX16, SNX17, SNX2, SNX27, SNX29, SNX9, SON, SORBS3, SOS1, SOWAHC, SP1, SP100, SP110, SPAG16, SPAG9, SPATA18, SPEN, SPG21, SPHKAP, SPINDOC, SPTAN1, SPTBN1, SQSTM1, SRFBP1, SRGAP1, SRPK1, SRPRA, SRRM1, SRRM2, SRRT, SRSF1, SRSF10, SRSF11, SRSF2, SRSF4, SRSF6, SRSF8, SRSF9, SSB, SSH1, SSH3, SSR3, SSRP1, STAG1, STARD13, STARD3NL, STAT1, STBD1, STIM1, STIM2, STK10, STK11, STK3, STK39, STMN1, STOML2, STOX1, STRIP1, STRN, STT3B, STUB1, STX1B, STX4, STX6, STX7, SUDS3, SUGP1, SUGP2, SULT1C3, SUMO1, SUN2, SUPT6H, SUZ12, SVIL, SYDE1, SYMPK, SYNE1, SYNJ1, SYNPO, SYNPO2, SZRD1, TAB3, TACC1, TACC2, TAF12, TAF2, TAF7, TAGLN, TAGLN2, TALDO1, TANK, TAOK1, TASOR, TBC1D1, TBC1D15, TBC1D16, TBC1D22A, TBC1D23, TBC1D25, TBC1D2B, TBC1D4, TBC1D5, TBC1D8B, TBX3, TCEA1, TCEAL3, TCF12, TCOF1, TCP1, TDRD1, TDRD6, TEAD3, TELO2, TERF2IP, TEX2, TFAP2C, TFAP4, TFE3, TFIP11, TGFB1I1, TGOLN2, THADA, THOC1, THOC2, THRAP3, THUMPD1, TIAM1, TIMM8A, TJAP1, TJP2, TKT, TLE3, TLE4, TLN1, TMBIM1, TMEM11, TMEM131, TMEM132A, TMEM154, TMEM179B, TMEM184B, TMEM201, TMEM230, TMEM40, TMEM45A, TMEM51, TMEM63B, TMEM94, TMF1, TMOD3, TMPO, TMSB10, TMSB4X, TMX1, TMX2, TNC, TNFAIP3, TNFRSF11B, TNFRSF21, TNIK, TNRC18, TNS2, TNS3, TOB2, TOE1, TOGARAM1, TOM1, TOMM20, TOMM22, TOMM70, TOP2A, TOP2B, TOR1AIP1, TOR4A, TOX4, TP53, TP53BP1, TPD52L1, TPD52L2, TPI1, TPM3, TPM4, TPMT, TPR, TRA2A, TRAFD1, TRAPPC12, TRAPPC14, TRAPPC9, TRIM16, TRIM24, TRIM25, TRIM28, TRIM3, TRIM32, TRIM33, TRIO, TRIP10, TRIP12, TRPS1, TRPT1, TRRAP, TSC1, TSC22D4, TTBK2, TTC33, TTC7A, TTC7B, TTYH3, TUBA1A, TUBA1C, TUBB2A, TUT7, TVP23C, TWF1, TWIST1, TXLNG, TXNDC5, U2AF2, UBA1, UBA3, UBA52, UBA6, UBAP2L, UBE2B, UBE2M, UBE2O, UBE2V1, UBE2V2, UBE2Z, UBE4B, UBR4, UBR5, UBXN6, UBXN7, UFD1, UGDH, UHRF2, UIMC1, ULK1, UNK, UPF1, URI1, UROS, USO1, USP10, USP15, USP16, USP20, USP24, USP34, USP47, USP5, USP8, USP9Y, UTP14A, UTP18, UTP3, UTRN, VAMP3, VAMP4, VAPB, VASP, VCL, VCP, VCPIP1, VDAC1, VDAC2, VDAC3, VEPH1, VIM, VIRMA, VPS13B, VPS13C, VPS4B, VPS50, VRK3, WAPL, WARS1, WASHC2A, WASHC2C, WASHC4, WDFY3, WDFY4, WDR1, WDR11, WDR20, WDR26, WDR3, WDR33, WDR44, WDR47, WDR55, WDR75, WDR77, WFS1, WIPF1, WIZ, WNK1, WRNIP1, WWOX, XPC, XPO4, XPR1, XRCC6, XRN2, YAP1, YBX1, YBX3, YIF1A, YIPF2, YJU2B, YTHDF2, YWHAB, YWHAG, YWHAH, YWHAQ, YWHAZ, ZBED3, ZBED6, ZBP1, ZBTB20, ZBTB21, ZBTB40, ZBTB49, ZBTB7A, ZC2HC1A, ZC3H11A, ZC3H12C, ZC3H13, ZC3H14, ZC3H18, ZC3H3, ZC3H4, ZC3HAV1, ZC3HC1, ZCCHC17, ZCCHC8, ZDHHC20, ZDHHC5, ZEB1, ZEB2, ZFC3H1, ZFP36L1, ZFP91, ZFR, ZFYVE19, ZFYVE28, ZHX3, ZKSCAN1, ZMYM3, ZMYM4, ZMYND8, ZNF106, ZNF148, ZNF217, ZNF22, ZNF318, ZNF326, ZNF446, ZNF521, ZNF547, ZNF609, ZNF687, ZNF740, ZRANB2, ZRSR2, ZSCAN2, ZSWIM1, ZSWIM8

Column: 41598_2025_22584_MOESM2_ESM.xlsx-Supplementary_Table_S4-Unnamed_21
Genes (1934): AAAS, AAK1, ABCA13, ABCA7, ABCC1, ABCF1, ABHD2, ABL1, ABL2, ABLIM1, ABLIM3, ACACA, ACAP2, ACIN1, ACLY, ACSL6, ACSS2, ACTB, ACTL6A, ACTN1, ACTN4, ACVR2B, ADAM17, ADAR, ADCY6, ADCY9, ADD1, ADD3, ADGRA2, ADGRE5, ADGRL2, ADNP, AEBP2, AFAP1, AFDN, AFF4, AFG1L, AFTPH, AGAP6, AGFG1, AHCTF1, AHDC1, AHNAK, AHNAK2, AHSG, AIFM1, AJUBA, AKAP1, AKAP11, AKAP12, AKAP13, AKAP17A, AKAP6, AKAP8, AKAP8L, AKR1B1, AKT1, ALB, ALDOA, ALG3, ALKBH5, AMFR, AMOTL1, AMPD2, ANAPC2, ANK1, ANK2, ANKRD17, ANKS1A, ANKZF1, ANP32B, ANPEP, ANTXR1, ANXA1, ANXA11, ANXA2, ANXA5, ANXA6, AP3B1, AP3D1, APBA1, APBA2, APBB1IP, APC, APLP2, ARAP3, ARFGAP1, ARFGEF2, ARFIP1, ARHGAP1, ARHGAP12, ARHGAP17, ARHGAP21, ARHGAP23, ARHGAP24, ARHGAP29, ARHGAP32, ARHGAP35, ARHGAP39, ARHGAP5, ARHGDIA, ARHGEF10, ARHGEF11, ARHGEF12, ARHGEF17, ARHGEF18, ARHGEF2, ARHGEF28, ARHGEF6, ARID1A, ARID4B, ARK2N, ARMCX3, ARPC1B, ARRB1, ARVCF, ASAP1, ASAP2, ASMTL, ATAD1, ATF7IP, ATG2B, ATG9A, ATL1, ATN1, ATP11C, ATP13A1, ATP13A3, ATP2A2, ATP2B1, ATP2B4, ATP5IF1, ATP5PO, ATP6V0A2, ATP6V1C2, ATP7A, ATP8A2, ATP8B1, ATXN2, ATXN2L, ATXN3, ATXN7L3, AVEN, BABAM1, BACC1, BAD, BAG2, BAG3, BAP1, BAZ1B, BAZ2A, BBLN, BBX, BCKDHA, BCKDK, BCL10, BCL2L13, BCL9L, BCLAF1, BCLAF3, BDKRB2, BECN1, BET1, BET1L, BICC1, BICD2, BIN1, BLTP1, BMP2K, BMS1, BNIP2, BNIP3L, BOD1L1, BOLA1, BORCS6, BPTF, BRAF, BRD2, BRD3, BRD4, BRD7, BRD8, BRD9, BRPF1, BSG, BUD13, BYSL, C11orf96, C1QBP, C1orf198, C1orf21, C2CD5, C5orf63, CAAP1, CACNG2, CAD, CADPS, CALD1, CALR, CALU, CAMK2D, CAMKK1, CAMKK2, CAMSAP2, CANX, CAP1, CARHSP1, CARMIL1, CARS1, CASC3, CAST, CAV1, CAV2, CAVIN1, CAVIN3, CBLB, CBR3, CBX3, CBX4, CBX8, CCAR2, CCDC196, CCDC25, CCDC54, CCDC6, CCDC60, CCDC71, CCDC82, CCDC86, CCDC87, CCDC88A, CCDC9, CCDC9B, CCM2, CCNH, CCNK, CCNL2, CCNY, CCT8, CCZ1, CD151, CD248, CD2AP, CD2BP2, CD44, CD59, CD81, CDC23, CDC26, CDC42BPA, CDC42EP1, CDC42EP3, CDC42EP4, CDH11, CDK11B, CDK12, CDK13, CDK14, CDK16, CDK17, CDK2, CDR2L, CDS2, CDV3, CEBPZ, CEMIP2, CENPE, CEP152, CEP170, CEP170B, CEP250, CEP43, CEP68, CERT1, CETN2, CFAP298, CFL1, CFL2, CHAF1A, CHAMP1, CHCHD3, CHD1, CHD2, CHD3, CHD4, CHLSN, CHMP2B, CHMP3, CHMP7, CHN2, CHPF2, CHTOP, CIB3, CIC, CIMAP1A, CIT, CKAP4, CKAP5, CLASP1, CLASP2, CLASRP, CLCC1, CLEC16A, CLIC1, CLIC4, CLINT1, CLIP1, CLIP4, CLK1, CLK3, CLK4, CLMN, CLMP, CLN3, CLNS1A, CLTC, CMPK1, CNN3, CNOT12, CNOT2, CNP, CNST, COBLL1, COG5, COIL, COL16A1, COL22A1, COPA, COPB1, COPB2, COPE, COXFA4, CPD, CPEB4, CPNE3, CPSF7, CRK, CRKL, CRTC3, CRYBG1, CRYBG3, CSN1S1, CSN2, CSNK1E, CSRP1, CSTF2T, CSTF3, CTNNA1, CTNNB1, CTNND1, CTPS1, CTPS2, CTR9, CTSB, CTSK, CTTN, CTTNBP2NL, CUL2, CUL4B, CUX1, CWF19L2, CYB5B, CYBRD1, CYP11B1, DAAM2, DAB2, DAB2IP, DACT1, DACT3, DAXX, DBN1, DBNL, DCAF1, DCAF5, DCAF6, DCBLD1, DCK, DCLK1, DCP1A, DCP1B, DDB2, DDX1, DDX10, DDX17, DDX21, DDX3X, DDX41, DDX42, DDX51, DDX54, DECR1, DEK, DENND1A, DENND2A, DENND2B, DENND2C, DENND4A, DENND4C, DENND5A, DENND5B, DENR, DGCR8, DGKD, DGKQ, DHCR7, DHX16, DHX9, DIAPH1, DICER1, DIS3L2, DISP1, DKC1, DLC1, DLG5, DLGAP4, DMWD, DMXL1, DMXL2, DNAJB6, DNAJC1, DNAJC2, DNAJC5, DNMT1, DNPEP, DNTTIP2, DOCK10, DOCK5, DOCK7, DOP1B, DPM1, DPPA4, DPYSL2, DPYSL3, DRC5, DSN1, DSP, DST, DSTN, DTD1, DTNBP1, DVL1, DYNC1H1, DYNC1I2, DYNC1LI1, DYNC1LI2, DYRK1B, EAF1, ECT2, EDC3, EDC4, EEA1, EEF1A1, EEF1B2, EEF1D, EEF2K, EEPD1, EFCAB14, EFS, EGFR, EHBP1, EHBP1L1, EHD2, EI24, EIF2A, EIF2B2, EIF2B5, EIF2S2, EIF3B, EIF3CL, EIF3J, EIF4B, EIF4E2, EIF4ENIF1, EIF4G1, EIF4G2, EIF4G3, EIF4H, EIF5, EIF5B, ELAC2, ELF4, ELK4, ELMO2, EMC4, EMD, EML3, EMSY, ENO1, ENOX2, ENSA, ENTR1, EOMES, EP300, EPB41L1, EPB41L2, EPHA2, EPN1, EPN2, EPRS1, EPS15, EPS15L1, EPS8, EPS8L2, ERBB2, ERBIN, ERCC5, ERCC6, ERCC6L2, ERGIC3, ESCO2, ESYT1, ESYT2, ETS1, EVA1A, EVA1B, EWSR1, EXOC1, F2R, FAF1, FAM117B, FAM120A, FAM169A, FAM171A1, FAM177A1, FAM234A, FAM90A9, FARP1, FARSA, FASN, FAT1, FBL, FBLN1, FBN1, FBXO4, FCHO2, FGD1, FHOD1, FILIP1L, FIP1L1, FKBP15, FLNA, FLNB, FLNC, FMN2, FMNL2, FMR1, FN1, FNBP1, FNBP1L, FNBP4, FNDC3B, FOSL2, FOXC2, FOXJ3, FOXK1, FRA10AC1, FRMD4A, FRMD6, FRMD8, FRS2, FRY, FRYL, FSIP2, FSTL1, FSTL5, FTH1, FTO, FTSJ3, FUBP1, FUCA2, FUNDC1, FUNDC2, FUT8, FXR1, FYCO1, FYN, FYTTD1, G3BP1, G3BP2, G6PD, GAK, GALNT6, GAN, GANAB, GAPDH, GAPVD1, GAS2L1, GATAD2A, GATAD2B, GBF1, GDI1, GEM, GFPT1, GGT7, GIGYF1, GIGYF2, GIT1, GIT2, GJA1, GLCCI1, GLI2, GLI3, GLMN, GLT6D1, GLYR1, GNG12, GNL1, GOLGA1, GOLGA3, GOLGA4, GOLGA5, GOLGB1, GOLIM4, GOLM1, GOLM2, GORASP2, GPAT3, GPATCH1, GPATCH2L, GPATCH8, GPN1, GRAMD1C, GRAMD2B, GREM1, GRK2, GRK5, GRM2, GRWD1, GSK3A, GSK3B, GSTP1, GTF2F1, GTF2I, GTF3C1, GTF3C3, GTF3C4, GTSE1, H1-10, H1-2, H1-3, H1-5, H2AC20, H2BC18, H2BC21, HACD3, HARS2, HAT1, HAUS6, HDAC1, HDAC2, HDAC3, HDAC5, HDAC7, HDGF, HDGFL3, HDLBP, HEATR6, HECW2, HELZ2, HERC2, HEXB, HGSNAT, HIC1, HIPK2, HIRIP3, HIVEP2, HLA-A, HLA-B, HLA-C, HMG20A, HMGA1, HMGA2, HMGXB4, HNRNPA1, HNRNPA2B1, HNRNPA3, HNRNPC, HNRNPDL, HNRNPF, HNRNPH1, HNRNPK, HNRNPL, HNRNPLL, HNRNPM, HNRNPU, HNRNPUL1, HNRNPUL2, HOXA11, HPGD, HPS5, HR, HRH1, HRNR, HS1BP3, HSF1, HSP90AA1, HSP90AB1, HSP90B1, HSPA4, HSPA5, HSPA6, HSPA8, HSPB1, HSPBP1, HSPD1, HSPH1, HTATSF1, HTT, HUWE1, HYCC1, IAH1, IBTK, IFI16, IFIT3, IFITM2, IFT54, IGF1R, IGF2BP2, IGF2R, IGFBP5, IKBKG, IL13, IL1RAP, IL6, IL6ST, ILF3, INO80B, INPP4B, INTS10, INTS11, INTS12, IQGAP1, IQSEC1, IQSEC2, IRAG1, IRF2BP2, IRF2BPL, IRS1, IRS2, ITCH, ITGA4, ITGA5, ITGB1, ITPKB, ITPR3, ITPRID2, ITSN1, IWS1, JPT1, JUN, JUND, KANK1, KANK2, KANSL1, KAT6A, KCNAB2, KCNJ8, KCNMA1, KDM1A, KDM2B, KERA, KHDRBS1, KHNYN, KHSRP, KIAA0513, KIAA1143, KIAA1217, KIDINS220, KIF13A, KIF13B, KIF14, KIF1B, KIF21A, KIF23, KIF24, KIRREL1, KIZ, KLC1, KLC2, KLC4, KLF15, KLHL22, KLHL41, KLHL9, KLLN, KMT2A, KMT2C, KPNA2, KPNA3, KPNA4, KRI1, KRT1, KRT9, KRTAP5-4, KTN1, LARP1, LARP4B, LARP6, LARP7, LARS2, LAS1L, LASP1, LATS1, LAYN, LCP1, LDB1, LDHA, LEMD2, LEMD3, LEO1, LGALS1, LIG1, LIG3, LIMA1, LIMCH1, LIN54, LIN9, LMAN1, LMF2, LMNA, LMNB1, LMNB2, LMO7, LMOD1, LPIN1, LPXN, LRCH2, LRCH3, LRPAP1, LRRC10B, LRRC39, LRRC41, LRRC47, LRRC8A, LRRFIP1, LRRFIP2, LRWD1, LSM12, LSM14A, LUC7L2, LUZP1, LYN, LYSMD1, LYST, LZTS2, MACF1, MACROH2A1, MADD, MAGED2, MAML2, MAN2A1, MAP1A, MAP1B, MAP1S, MAP2, MAP2K2, MAP2K4, MAP3K15, MAP3K2, MAP3K20, MAP3K5, MAP3K7, MAP3K8, MAP4, MAP4K2, MAP4K5, MAP7D1, MAPK1, MAPK14, MAPK1IP1L, MAPKAP1, MARCKS, MARCKSL1, MARK2, MAST2, MATR3, MBD2, MCC, MCFD2, MCM2, MCM3, MCMBP, MCRIP1, MDC1, MDFIC, MDP1, MEAK7, MECP2, MED1, MED12L, MED13, MED14, MED24, MEF2A, MEF2D, MEPCE, METTL22, MFAP1, MFF, MFRP, MIA2, MIA3, MICAL3, MIEF1, MINDY1, MINDY4, MKI67, MLLT10, MLLT6, MME, MOCS3, MON1A, MON1B, MORC2, MOV10, MPHOSPH10, MPHOSPH8, MPRIP, MPZL1, MRE11, MRGPRF, MROH2A, MRPS17, MRPS27, MRTFA, MRTO4, MSH6, MSN, MT2A, MTA1, MTCL1, MTDH, MTFR1L, MTMR3, MTOR, MTRES1, MTSS2, MUC16, MVB12A, MVD, MVP, MXRA7, MXRA8, MYBBP1A, MYCBP2, MYH10, MYH16, MYH7B, MYH9, MYL12B, MYLK, MYO18A, MYO19, MYO1C, MYO1D, MYO1E, MYO5A, MYO6, MYO9A, MYO9B, MYOF, MYPN, NAA15, NAA30, NACA, NAF1, NAGK, NAP1L4, NAV1, NAV2, NAV3, NBAS, NBR1, NCAPD2, NCAPG, NCBP1, NCBP2, NCBP3, NCK1, NCOA1, NCOA3, NCOA7, NCOR1, NCOR2, NDC1, NDRG1, NDRG3, NECTIN3, NEDD4, NEK1, NEK9, NELFE, NEMF, NEMP2, NES, NEXN, NF1, NFAT5, NFATC4, NFIA, NFIC, NFIL3, NFIX, NFKB1, NFKBIE, NHERF1, NHSL3, NIBAN2, NIFK, NIPBL, NISCH, NKTR, NME1, NMNAT1, NMT1, NMT2, NOB1, NOC2L, NOCT, NOL3, NOL4L, NOL8, NOP2, NOP56, NOP58, NOSTRIN, NOTCH2, NPBWR2, NPLOC4, NPM1, NPR2, NR1I3, NR2C2, NR4A3, NRBP2, NRDC, NRP1, NSD3, NSFL1C, NSUN2, NUCB1, NUCKS1, NUCLEOLIN, NUFIP2, NUMA1, NUMB, NUP107, NUP153, NUP155, NUP214, NUP85, NUP98, OCIAD1, OGA, OGFR, OPTN, OR14K1, OR5B21, OR8D4, OSBP, OSBPL1A, OSBPL3, OSBPL8, OSTF1, OSTM1, OTUB1, OTUD4, OTUD5, OTUD7B, OXR1, OXSR1, OXTR, P4HB, PA2G4, PABIR1, PABIR2, PACSIN3, PAFAH1B2, PAG1, PAICS, PAK2, PALLD, PALM2AKAP2, PALS1, PANK2, PARD3, PARD3B, PARG, PARN, PARP4, PARVA, PATJ, PATL1, PAXX, PBDC1, PBRM1, PBX2, PBXIP1, PCDH18, PCDHAC1, PCF11, PCIF1, PCM1, PCNP, PCYT1A, PDAP1, PDCD4, PDCD5, PDE1C, PDE4D, PDE7B, PDE8A, PDGFRA, PDHA1, PDIA3, PDIA4, PDLIM7, PDS5A, PDS5B, PDXDC1, PEA15, PEAK1, PEBP1, PELP1, PEX14, PEX19, PFDN4, PFKL, PFKP, PFN1, PGAM1, PGK1, PGM1, PGM2L1, PGM3, PGRMC1, PGRMC2, PHACTR2, PHAX, PHF2, PHF3, PHF8, PHIP, PHLDB1, PHLDB2, PHRF1, PI4K2A, PI4KA, PI4KB, PIEZO1, PIGB, PIH1D2, PIK3C2A, PIKFYVE, PJA2, PKD2, PKM, PKN1, PKN2, PKP4, PLA2G4A, PLB1, PLCB3, PLCD3, PLEC, PLEKHA2, PLEKHA6, PLEKHM2, PLEKHM3, PLEKHO2, PLIN3, PLOD2, PLXNC1, PML, PNISR, PNKP, PNN, PNPLA2, PNPLA6, POGZ, POLE2, POLR1F, POLR2A, POLR2M, POMGNT1, PPAN, PPFIA1, PPFIBP1, PPFIBP2, PPHLN1, PPIA, PPIB, PPID, PPIG, PPIP5K2, PPME1, PPP1R11, PPP1R12A, PPP1R12C, PPP1R18, PPP1R2, PPP1R9B, PPP2R3A, PPP2R5D, PPP4R2, PPP6R1, PPP6R3, PRAG1, PRCC, PRDX1, PRDX6, PRKAA1, PRKAB1, PRKAB2, PRKAR1A, PRKAR1B, PRKAR2A, PRKAR2B, PRKCB, PRKCD, PRKCSH, PRKD1, PRKD2, PRKRA, PRMT6, PROB1, PRP4K, PRPF3, PRPF38A, PRPF40A, PRPF40B, PRRC2A, PRRC2B, PRRC2C, PRRX1, PSEN1, PSEN2, PSIP1, PSMA3, PSMA5, PSMD1, PSMD11, PSMD2, PSMD4, PSME1, PTBP3, PTDSS1, PTGES3, PTK7, PTMA, PTMS, PTOV1, PTPN1, PTPN12, PTPN13, PTPN14, PTPRK, PTPRN, PUM1, PUM2, PUS1, PWP1, PXN, PYGB, QSER1, QSOX2, R3HDM1, R3HDM2, RAB11A, RAB11FIP2, RAB11FIP5, RAB12, RAB1A, RAB23, RAB32, RAB34, RAB3B, RAB3GAP1, RAB3GAP2, RAB5B, RAB8A, RABEP1, RABGAP1, RABL6, RACGAP1, RAD23A, RAD23B, RAF1, RAI1, RAI14, RALB, RALBP1, RALGAPA1, RALGAPA2, RALGPS2, RALY, RALYL, RAMAC, RANBP2, RANBP3, RANGAP1, RAPGEF1, RAPGEF3, RAPGEF6, RAPH1, RASAL3, RASSF1, RASSF8, RB1CC1, RBBP6, RBIS, RBM10, RBM12, RBM12B, RBM14, RBM15, RBM15B, RBM17, RBM23, RBM25, RBM27, RBM33, RBM39, RBM5, RBM7, RBM8A, RBMX, RBMX2, RBMY1C, RCC1, RCN1, RCOR1, RCOR3, RECK, RECQL5, REEP3, REEP4, RELCH, REPS1, RER1, RERE, RETREG2, RETREG3, RFC1, RFFL, RFTN1, RGCC, RGL2, RGS12, RGS19, RGSL1, RHBDF1, RHBDF2, RIC1, RIC8A, RIC8B, RICTOR, RIF1, RILPL2, RIMKLA, RIN1, RIN2, RING1, RIOK1, RIOK2, RIPK2, RIPOR2, RLF, RMDN3, RNF113A, RNF20, RNF31, ROCK2, RPAP1, RPL12, RPL13, RPL19, RPL21, RPL22, RPL23, RPL24, RPL27A, RPL28, RPL3, RPL31, RPL34, RPL37, RPL4, RPL7, RPLP0, RPLP2, RPP30, RPRD1A, RPRD1B, RPRD2, RPS10, RPS14, RPS16, RPS21, RPS3A, RPS6, RPS6KA3, RPS6KA4, RPS6KC1, RPTOR, RRAGC, RRAS2, RRBP1, RRP1, RRP12, RRP1B, RRP8, RSF1, RSL1D1, RTKN, RTN4, RUBCN, RUFY1, RUNX1, RUNX3, RXYLT1, RYBP, S100A4, S100A6, S1PR3, SAFB, SAFB2, SAMHD1, SART1, SASH1, SCAF1, SCAF11, SCAF8, SCAMP2, SCAMP3, SCAP, SCARF2, SCFD1, SCRN2, SCYL2, SDAD1, SDC3, SDCBP, SEC13, SEC16A, SEC23IP, SEC31A, SEC61A1, SEC61B, SEC62, SECISBP2L, SEMA6D, SENP7, SEPTIN2, SEPTIN7, SEPTIN9, SERBP1, SERINC1, SERINC3, SERPINB2, SERPINH1, SET, SETD2, SETX, SF1, SF3A1, SF3B1, SF3B2, SFMBT1, SFPQ, SFSWAP, SGIP1, SGTA, SH2D4A, SH3BP5L, SH3GL1, SH3KBP1, SH3PXD2A, SH3RF1, SHANK1, SHC1, SHROOM1, SHROOM3, SIK3, SIN3A, SIPA1, SIPA1L1, SIPA1L3, SIRT1, SIRT2, SKA3, SKIC2, SLAIN2, SLC12A4, SLC12A6, SLC12A9, SLC16A1, SLC16A2, SLC16A3, SLC17A5, SLC19A1, SLC1A5, SLC20A1, SLC20A2, SLC23A2, SLC25A1, SLC25A3, SLC25A30, SLC26A2, SLC26A3, SLC2A10, SLC2A13, SLC35G2, SLC38A1, SLC38A10, SLC38A2, SLC39A12, SLC39A6, SLC4A1AP, SLC4A2, SLC4A4, SLC4A7, SLC66A2, SLC6A15, SLC7A11, SLC7A6OS, SLC9A1, SLK, SLTM, SLU7, SMARCA2, SMARCA4, SMARCAD1, SMARCC2, SMC1A, SMC3, SMC4, SMG9, SMIM13, SMIM29, SMTN, SNAP23, SNAPIN, SNIP1, SNRNP27, SNRNP70, SNTB1, SNTB2, SNW1, SNX16, SNX17, SNX2, SNX27, SNX29, SNX9, SOD2, SON, SORBS3, SOS1, SOWAHC, SP1, SP100, SP110, SPAG16, SPAG9, SPATA18, SPEN, SPG21, SPHKAP, SPINDOC, SPTAN1, SPTBN1, SQSTM1, SRCIN1, SRFBP1, SRGAP1, SRPK1, SRPRA, SRRM1, SRRM2, SRRT, SRSF1, SRSF10, SRSF11, SRSF2, SRSF4, SRSF6, SRSF8, SRSF9, SSB, SSH1, SSH3, SSR3, SSRP1, STAG1, STARD13, STARD3NL, STAT1, STBD1, STIM1, STIM2, STK10, STK11, STK3, STK39, STMN1, STOML2, STOX1, STRIP1, STRN, STT3B, STUB1, STX1B, STX4, STX6, STX7, SUDS3, SUGP1, SUGP2, SULT1C3, SUMO1, SUN2, SUPT6H, SUZ12, SVIL, SYDE1, SYMPK, SYNE1, SYNJ1, SYNPO, SYNPO2, SYNRG, SZRD1, TAB3, TACC1, TACC2, TAF12, TAF15, TAF2, TAF7, TAGLN, TAGLN2, TALDO1, TANK, TAOK1, TASOR, TBC1D1, TBC1D15, TBC1D16, TBC1D22A, TBC1D23, TBC1D25, TBC1D2B, TBC1D4, TBC1D5, TBC1D8B, TBC1D9B, TBX3, TCEA1, TCEAL3, TCF12, TCF20, TCOF1, TCP1, TDRD1, TDRD6, TEAD3, TELO2, TERF2IP, TEX2, TFAP2C, TFAP4, TFE3, TFIP11, TGFB1I1, TGOLN2, THADA, THOC1, THOC2, THRAP3, THUMPD1, TIAM1, TIMM8A, TJAP1, TJP1, TJP2, TKT, TLE3, TLE4, TLN1, TMBIM1, TMC4, TMEM11, TMEM131, TMEM132A, TMEM154, TMEM179B, TMEM184B, TMEM201, TMEM230, TMEM40, TMEM45A, TMEM51, TMEM63B, TMEM94, TMF1, TMOD3, TMPO, TMSB10, TMSB4X, TMX1, TMX2, TNC, TNFAIP3, TNFRSF11B, TNFRSF21, TNIK, TNRC18, TNS2, TNS3, TOB2, TOE1, TOGARAM1, TOM1, TOMM20, TOMM22, TOMM70, TOP2A, TOP2B, TOR1AIP1, TOR4A, TOX4, TP53, TP53BP1, TPBG, TPD52L1, TPD52L2, TPI1, TPM3, TPM4, TPMT, TPR, TRA2A, TRAFD1, TRAPPC12, TRAPPC14, TRAPPC9, TRIM16, TRIM24, TRIM25, TRIM28, TRIM3, TRIM32, TRIM33, TRIO, TRIP10, TRIP12, TRPS1, TRPT1, TRRAP, TSC1, TSC22D4, TSEN34, TTBK2, TTC33, TTC7A, TTC7B, TTYH3, TUBA1A, TUBA1C, TUBB2A, TUT7, TVP23C, TWF1, TWIST1, TWIST2, TXLNG, TXNDC5, U2AF2, UBA1, UBA3, UBA52, UBA6, UBAP2L, UBE2B, UBE2M, UBE2O, UBE2V1, UBE2V2, UBE2Z, UBE4B, UBR4, UBR5, UBXN6, UBXN7, UFD1, UGDH, UHRF2, UIMC1, ULK1, UNK, UPF1, URI1, UROS, USO1, USP10, USP15, USP16, USP20, USP24, USP34, USP47, USP5, USP8, USP9Y, UTP14A, UTP18, UTP3, UTRN, VAMP3, VAMP4, VAPB, VASP, VCL, VCP, VCPIP1, VDAC1, VDAC2, VDAC3, VEPH1, VIM, VIRMA, VPS13B, VPS13C, VPS4B, VPS50, VRK3, WAPL, WARS1, WASHC2A, WASHC2C, WASHC4, WDFY3, WDFY4, WDR1, WDR11, WDR20, WDR26, WDR3, WDR33, WDR44, WDR47, WDR55, WDR75, WDR77, WFS1, WIPF1, WIZ, WNK1, WRNIP1, WWOX, XPC, XPO4, XPR1, XRCC6, XRN2, YAP1, YBX1, YBX3, YIF1A, YIPF2, YJU2B, YTHDC1, YTHDF2, YWHAB, YWHAE, YWHAG, YWHAH, YWHAQ, YWHAZ, ZBED3, ZBED6, ZBP1, ZBTB20, ZBTB21, ZBTB40, ZBTB49, ZBTB7A, ZC2HC1A, ZC3H11A, ZC3H12C, ZC3H13, ZC3H14, ZC3H18, ZC3H3, ZC3H4, ZC3HAV1, ZC3HC1, ZCCHC17, ZCCHC8, ZDHHC20, ZDHHC5, ZEB1, ZEB2, ZFC3H1, ZFP36L1, ZFP91, ZFR, ZFYVE19, ZFYVE28, ZHX3, ZKSCAN1, ZMYM3, ZMYM4, ZMYND8, ZNF106, ZNF148, ZNF217, ZNF22, ZNF318, ZNF326, ZNF446, ZNF521, ZNF547, ZNF609, ZNF687, ZNF740, ZNHIT3, ZRANB2, ZRSR2, ZSCAN2, ZSWIM1, ZSWIM8, ZYX
